Paper: PMC7777036
Source: Rummagene, which extracts columns of genes from supplementary tables. Genes are given as human symbols even where the study used another organism, and not in the table's order.

Column: pnas.2010428117.sd07.xlsx-D39_Nasopharynx-Unnamed_4
Genes (8): BHMT, DES, KCNJ8, MYH11, CASQ1, SERPINA3, SAA1, REN

Column: pnas.2010428117.sd01.xlsx-TIGR4_CFU_counts-Mice
Genes (3): EXOSC10, EXOSC2, EXOSC9
